Paper: PMC8159745 (part 2 of 3)
Source: Rummagene, which extracts columns of genes from supplementary tables. Genes are given as human symbols even where the study used another organism, and not in the table's order.

Column: 41380_2020_669_MOESM16_ESM.xlsx-ST12A-Unnamed_6
Genes (2414): SLC5A5 AP3D1 ZC3H4 GNB2 AMPD2 NSD2 PIK3C2A EIF3J GRM6 DNAH11 LDB3 EXOC5 CERS4 PERP SMAD5 CDCA7L SPAG17 KRT16 DYNC2H1 PXDNL MIA3 L1CAM ALDH18A1 IL27 RFT1 PCSK4 GCLC MAPK13 LTBP3 CUX2 CIC CNPY2 MMP8 GRAMD1C CTSB FOXM1 RBMS3 TRIP11 CLP1 ARHGAP30 ABI3BP DNAJB5 ZNF461 STAT5A CARD10 SKI CCDC112 RNF31 FNBP1L KCNT2 ICAM2 LIMK1 HMBS CDC23 BNC1 SYNPR ZNF596 KIF21B TCF7L2 UPF3A EGR3 TTF2 ACER2 INIP DNAH2 SLC6A3 DENND4A HTT PABPC1 NUDT16 ORC4 ATXN2 KLHL36 APBB1 WDR45 FLNB TUBB3 ANKEF1 ANXA1 MTMR9 LRFN5 CCT6B LTN1 SMPD4 GABRB2 IGSF9B KLHL25 LRPAP1 PKHD1 PI4K2A SFPQ SCN11A PFAS SLC1A4 SLC4A8 SYNGAP1 GRK6 ABHD5 NEXMIF DHCR7 ABCG4 MYO15A RARA MED21 COG1 RALGAPA1 SLC22A11 NRAP ZNF20 PHF21A WRNIP1 RIMS2 AKR1C2 CACNA1E EFCAB8 C4BPB BRWD3 POLR2A CCDC158 NELL1 GART MTR DENND6A XKR6 LEMD3 TSR2 TMEM258 AGO4 MMRN1 YWHAG KANSL1 FAT2 FAM222A PPP1R9A DNA2 CFAP52 MOV10 GUCY1A1 MXD4 ADSS2 SMARCC2 DLGAP2 TPP2 OGDH ZNF382 RAB2A LARP4B TENM1 TRDMT1 TLE3 SGSM3 LAMA1 SUSD4 SP3 ZW10 FZD10 ACAD10 DCDC2B HMGXB3 PPRC1 USP47 USP5 HLA-E TSPAN4 PROS1 MACC1 DNMBP ZFAT RPL21 DOCK10 DCX FGR AASS HPF1 ACACB MOB4 DCAF1 PIAS1 HOXA5 LPCAT3 FBXW9 ARHGAP32 UNC45B NFXL1 LRP6 DTYMK OR1A2 LIG3 RMND1 RAB43 PER2 FREM2 ZNF185 FAT3 ARHGEF4 COPG2 UNC80 SLC16A10 PRDM9 PXDN LNX2 GTF2IRD1 RABEP1 SCN2A KDM3A DXO ECHDC3 ADRA2C VWA2 PTPRU C1R TNS2 ZMAT5 WDHD1 PPP2R1B ABI2 UBA6 SLC22A9 ZFYVE26 BRD3 PIWIL3 KCTD14 DNAH17 LAMC3 ZNF384 ABCA2 TBC1D31 SOX10 PARP12 LY6G6F PUM1 TBL1XR1 MTCL3 SMYD1 FERMT1 MTMR6 ANO6 NLRP3 NOS1 KMT2D IQUB GEMIN2 NUP93 KCNJ3 NT5DC2 CSTF3 GSK3B SRGAP3 ZBED8 PRICKLE3 KCNH7 MAP6D1 ERCC6L2 SIGLEC1 DDX3X FAP ATP11C CRIP3 BPNT1 SLC67A1 COQ8B TCERG1 CXADR GLI4 FRMD3 ADAP1 DMTN TET2 INTS6 RPH3A DHX15 NCKAP5 TGM1 ZNF799 LRRK1 ATP1B1 GNPTAB LRRC10 KBTBD4 MTCL1 BAP1 IL6R TMEM52 ACTB CDC42BPB SEC24A PUS7 NUMA1 TSLIG3B TMC4 MYOM3 MARK2 CCNJL SPTBN5 SPATA20 RAPGEF4 TRIP12 ADAMTSL1 TRPS1 CNTN6 FOXK2 NHSL1 BCCIP SPTLC2 SSH1 TRAPPC11 SEMA5B GLI1 APEX2 CARMIL2 SLC12A4 TBC1D8B SLC25A26 XRN2 CABP5 GLOD4 ZBTB39 PFKM TNNC1 XPO1 ZDHHC2 PPP1R13B DENR TLR7 SZT2 TTLL9 DDR2 CAPN15 MDM2 SMC3 KANSL2 PLEKHG4B PIEZO1 CLIP2 MYO18A ASPHD2 GPR179 SAXO6 RANBP2 CD79A NEK6 ARPP21 TRIM55 SET MYOCD EML5 PLXNA2 HECW2 ZNF229 HDAC9 THBS3 TLK2 ABCC4 SND1 TMPRSS2 CDH24 MED12L SLFN14 ASNSD1 ADD3 TPR DHPS GAL3ST1 SHMT2 DDB1 SV2A CBL USP34 PRDM7 SMG7 BRCA2 TRPM7 LMX1A PPP4R3B VPS53 SVIL FBH1 PHKB PGM2 MGAT4B TRABD MUSK DTX1 NUCB2 INSM2 SPAG9 EMILIN1 RERE UBAC1 AGBL5 FOCAD PRDX4 VCPIP1 VPS13D TYK2 PLXNB1 GLCCI1 SLC34A1 RASAL3 ARMH3 ADAM2 GRIN2B CRYZL1 RBM3 CCNB1 VEZF1 HELZ2 CPLANE1 CRTC3 CNTN1 SENP7 ZC3H11A FBXO11 ABCA1 ESYT2 EYA1 ZNF133 LDLR G6PD ABL2 UBR4 PGA5 TRMT44 NTN5 DNAJC13 SRRM3 SRF NOC2L PTGES2 JAK1 MBD2 STARD9 ITSN1 EFR3A NUAK1 DENND4C TENT4B NFATC2IP SNX25 KRT24 PAX5 CCM2 OLFM3 TTLL1 C11orf42 GNA14 RIC8A SCCPDH NUP214 BRPF1 DMAP1 BMP1 KIAA0319L MTMR12 C3 VCL PAPOLG TUBA1A UNC5D AKR1B15 TNPO3 MTMR2 SLC35C1 RPS6KL1 CFTR AP1S2 PAPSS2 ZC3H14 MYO5A PDSS2 SDK1 GIGYF1 RGS5 POGLUT1 RETN KPRP GRIA2 SYNRG ZMYND8 SCP2 SMARCA5 SMAD2 UBE2N EID1 VSX2 VPS18 AP3B2 SDHA PNPLA6 WDR55 ATG14 PPP1R26 DPF3 TXNRD1 ACP7 COL11A1 PLCG2 CHD2 CEP135 ASH1L REEP2 MFN1 LRRTM3 MAP1B TRAK2 STK10 ASAP2 HMGCR PPL PMEL TLK1 ENOX2 RNF167 PTGES3L ATOSB NTNG1 OXA1L MBD3 KRT81 CHD9 PROKR2 ERCC6 RNF213 IGSF1 OGT ANKRD34B ADARB1 TRPC4 MAP7 SUPT3H TDP1 HGF CYP4Z1 PTPRZ1 ASZ1 HDLBP RTP2 KLC2 RRBP1 LONP1 BRD8 GLUD1 POU4F3 TRRAP MRPS27 ALPK3 ADNP PSG5 NUDT16L1 ZNHIT6 DISC1 KANK1 CACNA1C MMAB DPP3 MOGS AFG2A KRTAP9-3 CDC123 LCOR CDHR2 SRPRA ELOVL1 SLC30A5 CCT6A PRKD2 COLEC12 EP400 SPATS1 TPTE LBP PCNX3 TRPM2 MRPL50 PDCD4 ANKFY1 ZYX CRKL SWAP70 UTP20 DNAJB11 ITPRID1 RGS22 XYLT2 DDX25 PNISR TUBGCP5 CLASP2 ST3GAL3 ATP2A1 PAPOLA TMEM178A ANPEP CHD5 AKAP9 WSCD1 TNFRSF19 ZBTB49 DVL3 MYH10 CHD6 MORC3 MEGF11 CCDC120 ETHE1 HERC2 UBB SOAT1 OSBPL8 KIF21A ADAMTS7 GTF3C2 MCAM LIMCH1 VPS4A ARL6IP4 ENPP2 MINK1 NDRG4 KCTD3 STRIP2 HYCC1 IFT172 MYH7B PPP5C ZNF555 HSPA4 CAPRIN2 CNKSR3 RABL6 LNX1 MAPK4 ZNF492 SLC5A3 SLX4 TMEM171 PTBP2 KRT75 HCN2 LEO1 SLC39A5 MLPH ZXDC ADAM10 NDUFA8 POLD1 SELENOI ATOSA NTN1 ATP1A4 CPO GCNT2 BAZ2B ATAD3B SETD7 CFAP74 KRABD3 TOMM70 GADD45B UTP25 NCKAP1 FAM161B CNOT1 SLITRK5 TRIM23 TRIM9 USH2A MARF1 NME6 WDR33 DHX9 KAT6A DCAF11 FRYL LPA SLC17A6 LRP2 ZC3H3 PLXNA1 TSSK2 SEMA6A OR6V1 DIP2C YIF1A SAMD8 SLC6A7 MAP2K3 THSD4 CPAMD8 PHF19 HSPB2 C14orf93 ADGRL2 CACNA1G NUB1 EPHA7 FRY LAMA4 PCDH1 SMAD4 SEC14L5 DOCK2 KMT2C ATP8B1 SLC35H1 SPOCK3 CLASRP TRIM66 STAT2 GGNBP2 TSNARE1 DDX23 EXT2 PTPRF CREBL2 ZNF407 PIEZO2 AHDC1 MKS1 SPEG MAP2K6 SHOX RORC CIBAR2 BCORL1 NOP14 SKOR1 KDM1A CAMK2A TTC21A VSIG8 ACIN1 KCTD20 PRPS1L1 PYHIN1 CSNK1D TIMCC MPO SGSM1 SV2C PHRF1 SORCS1 BSN ACRBP CNGB1 SARM1 EEF1A2 MEMO1 CPA1 SRRM1 PRKDC TNFRSF8 HK2 SMARCE1 POLR2B ANKRD27 SLC23A1 ITGB3 CCDC18 KMT2A DEPTOR ABCG1 MAP2K5 PDK2 IL27RA KMT5B PRPSAP2 AGAP1 NUP210 MYD88 HNRNPK AOC3 BTRC MAGEE1 HECTD4 TUBG1 NOL10 EDEM2 PRPF6 SPICE1 OBSL1 APCDD1L ZFHX3 SBSN ENPP5 MKNK2 PIWIL4 RAD9B LATS1 FAM180B PLEKHG1 GDI1 GNB5 DSCAM ZMYM6 CACNA1D ESPNL KLHDC10 FAH COBL MAML3 GAREM1 SESN1 ITGAV RICTOR MRTFB PRPS2 CASK PHF2 SH2B1 MAP4K1 ALK PDXDC1 KRT80 DNAH10 MDP1 PIKFYVE SIK1 SV2B POGZ KLHL12 NBEAL2 FGGY STRN KCNMA1 TLE4 WWP2 ZNF112 GLRA2 HCN4 ITGA7 MRPL54 ZMYND10 PPP2R5D AHNAK2 MASP1 ARID1B SF3B2 CYP3A5 PCDHA2 MAJIN ALKBH3 ATP4A CARS1 GRIK5 CTCF FOXG1 PDE1B RAI1 IQGAP3 USP49 PSMC4 SF3B1 MYO1E WFIKKN2 ZBTB41 RFC5 TPCN1 HSP90AA1 USP8 EPHX2 ATP10B SPTY2D1 DIDO1 ABCC5 GRK3 STX3 MAN2A1 KIAA0232 STXBP1 PRCP PRRC2C SCRIB PTPRG SCARB2 FABP4 ACTN1 ALOX12 TCTN2 SBF2 DNAH9 RANBP9 FOXD3 CUL3 PSME4 ANTXR1 ABCA13 SETD5 ZNF493 COL7A1 KCND3 NEK10 SRCAP SPTBN1 DAB1 ABCA8 TRIM46 MYO1C EMSY CACNA2D1 XYLT1 DIAPH1 CA7 GPCPD1 NAALAD2 JARID2 CYP27C1 WWOX ZMIZ2 OR5B21 NCAN CLNK HACD3 SRSF11 RGL1 FANCA UGGT2 ATP6V1H OR11L1 ZNF2 PNPLA8 CUL5 DCLRE1C A2M SNAP29 SPTB VPS16 OAF MAP3K10 ERP44 AGAP2 TMEM218 BRPF3 GIMAP8 PFKFB1 NAV2 EPC1 NCAPD2 BCL2L14 ATP10A CR1L SNX5 NUTM1 HADHB RYR1 KIF14 LPP CFAP43 MOB3C IL16 SUDS3 LCN10 FBLIM1 HEPHL1 TCF12 UBTD2 CEP350 CNTNAP4 RNPEPL1 ZNF292 MED4 ADAMTS10 CCNI ADCY8 ABCA7 CRHR1 CCDC88C LAMB2 SYT1 OR6C3 SSRP1 ADGRG4 H2AC8 ANK3 CHST2 PEX5L KLHL17 DMPK SYNE2 KDM5B LYSMD1 VCP TRAK1 SYT14 NR3C2 HMGB4 AGO3 OXR1 CHRND SPATA31D1 DOP1B ZBBX SETD2 MAMLD1 ECM1 WAC SLC6A12 PRSS38 HPS6 TRPM6 CP AK1 CTR9 DSG2 COL23A1 UGP2 FEZF2 SLFN5 NFIB SLC16A13 TUBB4B MEF2C ELSPBP1 CBLN3 NFKBIL1 STAU2 MRFAP1 NAA15 ALMS1 CASZ1 OTOGL RBM12 ADGRB3 TMPRSS15 AGPAT3 CCNT2 S100A1 CDH13 AGMO ALDH3A1 JMJD1C TENM4 NRXN1 PACS2 CAT ABHD12 RPL14 FIP1L1 FN1 USE1 CCNB3 PCNX1 CCDC57 ROBO4 LRRC4 RAB30 HABP2 XRN1 SLC30A6 EMC4 UEVLD YTHDC1 WDR37 H2BC11 GLIS3 CPEB2 NFIL3 RNF216 UIMC1 SMC6 CSMD1 LTBP1 FAM169A PSMC5 NT5C3A ARFGAP2 DBR1 LGR6 TMTC2 COP1 JAKMIP1 GLP1R SETBP1 SUFU STAT1 EPRS1 ABCA4 TCF4 SETX HRH2 USP15 TBX22 CPT1C PSD4 WWC2 ZNF335 FBXW11 IGSF10 ITGB1BP2 AQR RTN4RL1 IAH1 NEK2 EIF4G1 RYR2 SEMA3F KAT2A AFF4 GABRA1 RFX8 CCT4 RFX7 ARID2 ARHGAP21 GABRB3 NEB ADAM18 NDUFA12 CPA3 VPS13A ZNF804B GMPPA AP1G1 DENND2C HIVEP1 CDK18 SNCAIP TGM7 CCDC27 GPS1 GRM4 SEC14L1 GPC5 MTFR1 NSD1 DNMT3A VPS13B P2RX7 ZMYND11 P2RX2 AKAP1 H2AZ2 RAPGEF2 ADCY9 UVSSA U2AF1 ARHGAP44 RHPN2 SMC5 TTLL2 OPLAH EFNA2 RMDN3 FAF2 OR2T3 STAG3 DDX5 CCPG1 SHANK3 HDAC7 SCG2 NFYA TREH CHD1 PRAG1 RIPOR1 ANGPT2 UBXN6 TFEB SH2D3C GALNT17 SUGT1 PSEN1 NOTCH3 DNAJB9 HACE1 GNL2 PDIA4 GABRG2 ABCA12 ERN2 CYTH4 DAPK1 CD200R1 PDLIM1 DCLK1 NT5C2 NKIRAS2 CEP295 DPYSL2 STK36 MUC5B RCE1 MAPK3 TANC2 LHFPL3 GDF5 KCNS1 TET1 NR4A2 HID1 ROBO3 AGGF1 ADGRV1 PPARD WDR35 NFASC DCUN1D3 EIF3G DNAAF1 EDC3 GNAI1 VAV2 ATF4 LMOD1 CSNK1E TCF7L1 SLC4A10 SASH1 ANO3 SRM UCMA SLC6A13 ANKK1 GOLGA4 LRP1 MINDY2 SEMA5A ARMC1 QSER1 CACNA1I PLOD2 IL33R HDAC1 APC2 DNMT1 WDFY3 ATP1A3 PRLH SCMH1 RFX3 SERBP1 BCAR3 PCDHB4 BAZ1A SHANK2 RELN MYO1D NSUN7 DLX4 SLC52A2 QTRT2 BRWD1 RUVBL1 RPS6KA3 AFDN TMEM87B RAPSN SESN2 CHD3 UBAP2L PDZD2 TPK1 ERGIC3 SELENBP1 RAN KIRREL3 AFAP1 NAA40 DTNB GLI3 ARFGEF3 EXT1 MRS2 ARHGAP12 PRPF40A SEC23A UTP14C NLGN3 IPMK TBCB PTPRM HEPACAM MRRF ZYG11A FER1L6 SGIP1 TM9SF4 MTF2 HNRNPD RIC1 P4HA2 PLIN4 INTS7 MAST3 ZDBF2 RNF141 NLGN1 MDN1 CHRM1 RHBDF2 NDST2 RTCB EXPH5 MFRP SEPTIN9 PCLO COL12A1 NMT1 SPON2 MVK PEAR1 DENND5A TKTL2 CAP2 ARID5B CELSR1 DAP3 OR13F1 ZNF780A ARHGEF2 TAF1 CA5A TP53BP1 RIPOR2 DNAH7 ROS1 BCL11A PDS5A UGGT1 GON4L KAZN SNAPIN LGALS3BP WASF3 MUC6 TATDN2 STT3A ARHGAP26 SIGLEC9 PIK3R4 BIRC6 CPT1B ADAMTSL4 EBF3 MFSD12 HNRNPAB ACE SH3YL1 TOP3B RHOBTB2 AFP CDK13 PITX1 MYBPC1 PDIA2 GSKIP FBXO10 SLC8A2 PKM AKR1D1 PRPF8 KIF1A CAPN12 ZFPM2 CHRNG SNAPC3 ZNF780B USP24 ADCY3 VAMP2 MSL2 ERBIN RANBP17 DOCK1 PAFAH2 MYH11 FGD3 ACHE EDNRB SMURF1 CCDC90B USP54 ZFYVE9 SRPK2 AGPAT5 PPAN GRIK4 SPECC1L KDM1B PKDREJ ZC3H12B PDCD6 JADE2 PLXND1 BIN3 IL20RB ZSWIM8 GATA4 CGNL1 CNOT4 SLC25A6 ARMC12 PCDHB16 DDX1 RIMBP2 TUBGCP4 FLVCR1 NXPE4 ERI1 RPS6KA1 EIF3H ADPRM TMF1 SNAP91 SNED1 NUDCD1 ZNF546 ABTB3 ADCY2 CNNM2 SNTG1 CWF19L2 ZNF750 DGKH TBCK MBD4 B9D1 SCUBE1 DOCK7 U2SURP SMG5 DNAH5 PARN BCHE CLCN4 SIK3 CUL1 DCHS2 TAF4 A2ML1 TMED7 MPDZ INSR PUSL1 CERS2 ARHGEF3 VPS35L TRAPPC9 PBX1 PSEN2 CRLF2 ZNF627 NDNF ANKRD13B ARHGAP4 APAF1 MMP21 PDE6C TBC1D1 SORL1 BCL2L11 GSAP CRTC1 FCGBP CA3 RDH8 SMC4 CYP4F3 SPAST ACSM5 ANP32D POGK RORB FOXP1 NDRG3 GNPTG EMC3 ZNF235 FNDC3B ZNF644 SLC4A5 CD151 CSNK1G3 DPYSL3 MAGI1 SHCBP1 EDRF1 HMGCS2 PDCD11 MTERF4 TPBG APOB DUS1L STRN3 SEMA3E CYP17A1 CHD4 INPP4A GTPBP4 PHF8 ITPR3 YIPF5 PIK3R2 CCR7 ANKRD44 TSC2 RPL35 CYTIP DNAJC27 DESI2 UGT2A3 ABL1 BTAF1 SYT16 CLCN7 RNF6 VPS25 RCOR2 MNS1 CCHCR1 KDM4B PLCD4 CCL5 TRAF7 GFPT2 CAMSAP1 PHOX2B MLF2 SLITRK6 TTC27 ZNF366 GAK MEF2D ARPC1B GNRHR POLR1C SYNE1 ZNF319 ACP2 DNASE1 PAFAH1B2 GUCY2F KANSL1L SLC17A1 NCOR2 ZFAND5 PPP6R2 CDAN1 SPMIP8 PGM3 CERT1 DLL1 ZNF423 CPM KLHL14 LAMC2 DPY19L3 XPO5 SLC5A9 TSEN34 CYP4F12 LRRTM2 PDGFD GNB4 STK31 TENM2 RAD54L2 SCNN1D MTNR1B RETREG2 NRIP1 BRAF DDX20 ITIH1 ANGPTL4 BLTP2 CCDC28B PTPRB GRK4 SYNM PHKA2 CDC73 RGMA PRKD1 SRRM2 RTF1 CYRIA PELI1 SMC1A DSCAML1 UBR5 ATG2B TACC2 PHF3 GPBP1 VWF NFIA ACOX3 CNOT3 TMEM201 TRPV4 KRT25 ZNF638 SEC24D RNF214 MYNN GLI2 SCN3A EPN2 ANKRD17 IKZF2 KDM5C DENND10 DNAH12 DZANK1 TRPV5 KAT2B IGSF3 VARS1 SCUBE2 PCCB ITK NOTCH1 DOT1L TTN MOCOS RC3H1 RBM48 SC5D BRD1 SERINC2 GZMM IL20RA PRPF39 MMP3 PLEKHA4 LGR5 NELFB NUP133 ZNF451 CDH5 SAMSN1 WDR19 OR6C6 ANKHD1 RORA RECQL5 CTNND2 PIP5K1A ARHGEF11 DNAH1 TMEM39B TNXB DMXL2 ADGRL1 SIX2 MCOLN3 MCPH1 PLA2G7 INPP4B LMTK2 CLUH ABR ASXL1 ZNF286A TIAL1 GMPPB DGKD MECP2 FBXO38 ST13 KIF3C NOL6 PCYOX1 GGT7 SPTBN2 TCF3 ST14 SLC25A43 ETV1 PRKCA CNOT6 DOCK11 SPG11 GATAD2A LRPPRC ADSL PGRMC1 PSMD8 CSRNP2 ABCF1 SH3RF3 ANTXR2 CNN1 KDM4A TBX4 TFAP4 VIL1 RGS7 DHX37 FTSJ3 ADAM22 PPARGC1B HS3ST6 HSD17B2 MYH9 C11orf87 KLHL6 RIC3 DUOX2 CBFA2T2 EIF2B5 ALDH1L1 ATP2B2 USP30 USP45 MSH5 NIPAL2 OPRL1 ZRANB3 TMEM170B TECRL HADHA SPATA2 SLC24A3 SLC22A23 FAT1 GIGYF2 ZNF462 PPIP5K2 ATP6V1A SHPRH LUC7L CDC42BPA ZSWIM4 PTCH1 STAM RIC8B ZFR2 CHMP4A OR6M1 EVL ZDHHC22 SPTA1 ELFN2 PCSK2 MTUS1 ASL GUCA2A SNRNP200 FGD5 GCOM1 FAM133B TLL1 REPIN1 GRM7 ADRM1 AGK KLF17 FLII SDK2 PSMD3 ALS2 DYNC1LI2 NCOA1 TRMO IKBKB CARS2 TUBGCP2 SIPA1 BTBD2 ZNF253 TMPRSS6 RNF123 KMT2E RTCA KIAA0753 POLA2 SRBD1 EVPL RRP12 CDC7 SYT7 ZBTB48 DGAT1 MBD5 TBL3 NXPE2 RPGRIP1L PCTP PWWP2A CACHD1 ABCB11 EPHB2 MGAT4C SMPD1 HERC1 TRIP4 SCN1A VPS8 KRTAP1-1 COPG1 TECTA PTK2B PAQR3 DNTT ZBTB34 CEBPG MED23 RAB11FIP2 CAMK1D PRAME DYTN MSH3 REST DYSF DICER1 UBE4A VPS54 QTRT1 EBAG9 PRKAR1B MROH7 CBX5 MED24 CENATAC EP300 AP2S1 CREBBP SLC24A1 YTHDC2 PBRM1 GABRB1 DLEC1 GRIK1 GNAS RNF25 UPF3B PLCH1 PITRM1 ZNF318 ADGRE1 GCN1 PLAT SENP6 ZNF774 SPINDOC ITGA2B PRSS53 DMXL1 EEF2 BEST3 NBEA OR1D2 MYBBP1A C2CD3 KNL1 SLC38A8 BIRC3 PTK7 CSF2RB LIPT2 MMRN2 ACLY RUFY3 SLCO1C1 PSMB4 RBM27 UTP14A MAP2 RBM14 NDUFB2 RIN2 CRACDL TAF2 TRIM37 DIS3L2 BLTP1 CDH3 PREX2 PORCN DST TGM3 SART3 PCDHA13 ITSN2 SLC25A29 PLA2G12B ZNF76 USP46 SLC5A1 SEMA4G NAV3 PRKCG SREBF2 PEPD LAMA2 NOM1 QRICH1 ITGAL PHIP PKD2L1 NCAPH CCAR2 MMP15 AIFM1 CPA4 ITIH3 CPSF2 GPR171 PNPLA7 DOHH PTPN11 ARF6 WDFY4 AKT2 ZNF830 UBN2 ZAP70 THSD7A DYNC1H1 PPP2R5A RALGAPA2 MYH6 CHGA SP7 PTPRK CFAP57 TPH1 ATIC ATP5F1B TMX1 IKZF1 NISCH CAPN1 SLC6A17 PC SLC38A7 TXLNG GLRX3 MPHOSPH8 RIGI NDUFA13 JPH3 SLCO1B1 TBK1 LZTR1 MBTD1 RHEBL1 KRT71 BRF1 SCAPER MAPK8 SDC3 DUSP3 RPL26L1 APOL4 NLRX1 DMRT2 ADCY5 MED13 APLF NDUFAF6 NUP188 RSU1 UBAP2 MMS22L SLC6A8 PLEKHA8 CACNA1H TTLL3 PKN1 TMEM42 MCM6 GALNT18 OLFML2B TNRC6B NEFH PCM1 RBBP5 CCDC68 ABCB9 CD1A COBLL1 KIF13B MADD SPRED1 TMEM100 JCAD ZNF106 ZNF445 COL26A1 DNAJB6 TRIM6 USF3 OR10J1 PTPRJ WNT9B DUSP15 KCNA4 TNKS HEG1 TEFM NCOA5 TTC14 KCNH8 IGFN1 TUBB8 ITGA5 GK5 METTL14 PTGFRN DHX57 PPFIA1 RBM26 SCRT1 KCTD19 KIF6 RFX2 OSBPL3 MSH2 STXBP3 PPP1R3A SRD5A3 ZNF526 APBA1 MIB1 ZBTB40 ARX GORAB ADAM23 ANK2 LAMA3 ELAVL2 NIBAN2 TRIO CRY2 ADGRB1 HEY1 RANBP3L ECE2 RETREG3 LAMB1 CATSPERG VWDE KCNC1 BICRAL DPP6 EIF4A1 CRYBA2 SPEN KANK2 TERF2 TSPOAP1 GSE1 SLC6A1 MANBA NDUFV3 CDH23 TMEM94 EIF4G2 PPM1B NCOR1 KDR BYSL MAU2 EBF2 MICAL2 PTCD3 CACNA1S KIF24 TSSC4 SLC4A2 DIP2B GIT2 ZNF777 PTPN14 MYO9B MDC1 NFIC WDR75 LLGL2 RHOT2 MITF GPN1 RAMP3 MCCC2 CLASP1 KPNA1 SLC20A1 TROAP KCNH1 SLC6A5 TPSG1 BLK DGAT2L6 PKNOX2 THAP9 EPG5 CHD8 C3orf52 CYLD TBX18 OR10Z1 PCDH7 AHI1 METTL16 SUGP1 RSPH4A COL5A2 PYGL RALGAPB ILF2 DLG2 ECE1 GNAO1 RNF38 ASXL3 LRP5 RGN MBNL1 CHL1 CIT CABIN1 PSD3 DLGAP3 AKIRIN2 CD248 MSH6 MECOM UPF1 MYORG ASB14 MAPK8IP1 ZFP64 GLYAT PRKCB OR2B6 TRAM1L1 VPS39 GPSM1 RP2 DACT1 GTF3C1 KRT82 SCYL1 OBSCN CYP27B1 ZNF786 PRDM4 CCSER2 PRORP ALG6 PSMG4 ELAVL3 RYR3 ANKRD11 OR6C2 ZEB2 PTPN7 BECN1 CSDE1 GFM2 LAMB4 MYO5C EPHB1 PBX2 UBR3 ASB1 SGTB AMY2B NCAM1 MAP3K20 SNX29 SEPTIN10 KDM6B CTNNB1 NACC1 PUF60 HSPA12A PAK6 GRIA1 TUSC2 TNIK CPXM1 LTK ONECUT1 CEP128 PLEKHO1 ZBTB21 NF1 CPZ KRT34 RUSC2 SERAC1 WDR81 GLIS1 HECTD1 SUPT16H PSMD12 ST7 SPRR1A PTEN NCKAP1L ZNF215 MAP2K7 LRRC75B GALNT3 CUL9 ESS2 DIS3 CEP170B ZNF804A TDRD10 UNC79 SLC30A9 AADAC ASB15 LTF UBE3C PTGR1 UBN1 ULK1 ITGA3 ZNF559 AAMP ITPR1 HDGFL2 WHR1 WDR4 TBR1 MAP4 TMC5 RAD51D BCLAF3 FPR3 CHD7 SCYL2 CAMK2B ACTR6 CYP2A13 CGGBP1 CR1 LARP1 TTC17 MYO1H SYMPK ZCCHC24 ZNF648 EMD G3BP1 CHSY1 FSHB VWCE PITPNM2 DMBX1 KCNQ3 KLHL21 EDIL3 KIFC3 APOA2 TEKT3 ATRX MRGPRX2 XPO6 SERPINC1 TBC1D2 NLGN2 RSF1 OTUD4 TAOK3 RPE65 BRSK1 RB1CC1 ATP13A1 SLC12A3 CACNA1B CHRNB1 CDON IGSF5 DKK1 KCTD16 HIVEP2 CRIM1 SYTL3 MAPK8IP3 TNRC6A TEAD1 ACSL3 TEX10 EPS15L1 PCDH17 GPLD1 NECAB3 ZNF311 DYNC1I1 TBC1D22B CSNK2A1 LYSET TAF6 GOLGB1 CEP162 IQCC RFWD3 TNRC18 YLPM1 ZNF442 ARHGAP5 H4C8 NPFFR2 CST9 PTPRN2 ITGB7 RBM33 DLX3 RIT2 MYT1L CYP26B1 DOCK5 TWF1 ZNF681 MYO7B ASB16 SPTAN1 IRF2BPL MLH1 WDR26 FAM81B NAA38 UNC13A CPS1 BTNL9 GAPVD1 SLC29A1 HEATR5B FKBP6 ALDH5A1 LRRC40 EIF3B DCLRE1B KLK9 SLC16A9 NR1I2 NR2F1 CHMP1A LETMD1 DEAF1 MYB XIRP1 SBF1 DUOX1 VPS35 LRCH4 PM20D1 EHD2 ZKSCAN4 SIN3A SLC16A5 MROH2B CLCA2 PIK3CG ATP1A1 ARHGEF10L BRD2 GORASP2 STXBP5 USP9X MED12 RGS1 POU6F1 DDX50 CLCN3 MED13L NTRK2 CSF1 DYRK1A PBX4 ITGA8 DOCK4 HDC MAP2K1 BAZ1B CACNA2D3 PSME3IP1 KRABD2 KCNQ2 RPF1 FBN1 AHNAK DPYSL5 HACD1 FAT4 ZNF320 GPAT2 KCNJ15 HAPSTR1 LPCAT4 HNRNPUL1 ITPRIPL1 NACA AGO2 MYO18B SMARCA4 ARHGEF16 STK24 ATP8B2 FGF2 LAMB3 AGO1 UBR2 CLDND1 CSAD UBXN2A DENND5B ZNF527 LDB1 CIMIP2C GALNT9 MRPS5 SULF2 CAMK4 TXNL1 HNRNPR

Column: 41380_2020_669_MOESM16_ESM.xlsx-ST12C-Supplementary_Table_12C_-_Sfari_and_ID_genes_lists_used_in_this_study
Genes (822): CELF6 STXBP5 CEP41 NAV2 DLX6 CPEB4 DEAF1 RAD21 BBS4 SLC7A3 UBN2 NIPA2 SLC29A4 DYDC1 FBN1 ACTN4 SOX5 CA6 TCF20 POT1 MSR1 CNTNAP5 ZNF626 ELAVL3 OTX1 LZTR1 SAE1 CHMP1A TCF7L2 KIF13B CACNA1E PLXNA3 NTRK2 ARX TUBGCP5 GUCY1A2 NEXMIF LEP ASPM DLX2 POMT1 IMMP2L SCN4A IQGAP3 TOP3B ASH1L NTRK3 ADK GABRB3 PCDHA3 VASH1 PLCD4 CD38 PALS2 KMT5B RHOXF1 SLC25A27 VIL1 CDH10 RFX3 PCDHA7 DNMT3A UNC13A SYNE1 CCNG1 CNR1 PCDHA6 RAB2A CDH11 PRKCA RAI1 AHDC1 ATRX SOD1 CCSER1 DLG2 FAM47A PYHIN1 SETBP1 PRKCB INPP1 GABRA4 FRK SLC25A12 SMG6 SERPINE1 HLA-DRB1 MYH4 LRP2 SLC24A2 LMX1B FBXO11 GRID1 DDX53 KATNAL2 USP15 AR YEATS2 SLC7A5 CDH22 USH2A PTCHD1 ZNF18 WASF1 GGNBP2 NF1 ADNP MED12L ADORA2A CACNA2D3 NUDCD2 ZBTB20 SRGAP3 ELAVL2 UNC80 FAN1 DLG1 NCOR1 TPO ADA TLK2 ADCY5 CACNA2D1 PNPLA7 DLGAP2 CSNK1E STX1A CASK DOCK4 CTNNA2 HTR3A APBA2 CD99L2 CACNA1I ELP4 CIB2 PREX1 NRXN3 ARHGEF9 DIXDC1 ANKS1B SEMA5A NR3C2 SRSF11 YTHDC2 RHEB CDKL5 TSC1 KIRREL3 XPO1 BCAS1 CDC42BPB LRRC4 AGAP2 FOXG1 HS3ST5 NSMCE3 CPT2 SLITRK5 DAGLA CEP290 MTF1 RAD21L1 MBD4 LNPK ASB14 SATB2 GRIN1 BAZ2B PCDHAC2 NRP2 GALNT13 OR2M4 CGNL1 PHF2 EHMT1 HDAC8 BRD4 DOLK GPR85 MBOAT7 DST ILF2 CNTN3 PCDH10 GRID2 SMURF1 KCNB1 KAT6A SETDB2 MYH10 CX3CR1 NINL ZC3H4 ZNF804A CLASP1 CTNNB1 ZNF462 EIF4E PITX1 OR52M1 ACE ZNF385B SLC4A10 TRPC6 SETD2 DLL1 PSMD12 CACNA1F MECP2 CADPS2 GDA FHIT MCM4 CC2D1A KMT2C RALGAPB HLA-G FAT1 SYN2 SYNCRIP ABCA7 AGMO MCPH1 RASSF5 TRIP12 CIBAR2 ADCY3 DHCR7 OPHN1 GIGYF2 BCL11A UBE3A ABAT EPC2 ERG FABP5 EN2 ACHE SGSM3 AUTS2 DIP2C CYLC2 CLN8 PPP2R5D DRD1 SETD5 USP7 PHIP PATJ DUSP15 CNTNAP3 EPHB2 ARNT2 AMPD1 VSIG4 PLN CACNA1C PPP1R1B C4B MEGF11 PHF3 TRAF7 RALA BTAF1 EXT1 MFRP SLC12A5 LEO1 LRFN5 KLF16 CASZ1 COL28A1 NLGN1 HIVEP3 HECW2 KDM5C TSPOAP1 BRAF CAMK4 AGAP1 ATP10A NIPA1 OR2T10 SYT17 PLAUR ZNF827 CHD8 DYDC2 KDM4B ZNF559 THBS1 TBC1D5 PCDHA8 NUP133 GALNT14 ERBIN CHD7 MAPK3 GNB1L SLC22A9 CNKSR2 ASAP2 GLO1 DNAH10 PIK3CG MAOB CHD3 ELOVL2 TBC1D23 ZNF713 TRPM1 WDFY3 SYNJ1 GRIA2 TECTA CCIN GABRG3 AFF2 PCDHA13 CARD11 RAB11FIP5 NR4A2 MBD5 P4HA2 SSRP1 DPP3 EMSY TBL1X MYO9B CTTNBP2 HLA-DPB1 FCRL6 SYNGAP1 PRKDC KIF14 GSTM1 PCDH11X AVPR1B PDCD1 OXT NLGN4X MNT SLC38A10 POU3F3 RAB43 CNTN6 APH1A CACNA1B RPS6KA2 STK39 NXPH1 MCM6 KIAA1586 AGO4 ADSL GRM5 OFD1 KCNC1 RIMS1 CSMD1 MAGEL2 MEMO1 SCN8A LILRB2 TBL1XR1 ARID1B NTNG1 KDM4C CACNA1G BRCA2 ANKRD11 CIMAP1D LRP1 SLC9A6 PRKAR1B SNX5 DDX3X DENR SDC2 PEX7 PCDHA1 KMT2A NDUFA5 DLG4 MET SHOX QRICH1 PPFIA1 ATP1A3 PCDHA10 CMIP GRIN2B RGS7 GALNT8 SLC6A1 PTBP2 PLXNA4 SCN9A KRT26 LRFN2 PER1 PCDHA9 USP45 MYO1E ADORA3 ANK2 TMEM39B AGTR2 CYFIP1 KANK1 SMARCA4 HRAS SMAD4 ODAD4 GOLM2 TDO2 ATP6V0A2 DSCAM KCTD13 OTUD7A CAPN12 PLCB1 MED13L BIRC6 EXOC3 CNTN5 SLCO1B3 METTL26 CTNND2 GLRA2 IL1RAPL2 DLGAP1 KCNMA1 SF3B1 NPAS2 POLA2 GPC4 TSPAN7 SHANK1 NLGN3 ZMYND11 TET2 C15orf62 ZNF292 TBC1D31 GIGYF1 SPP2 TRIM33 CADM1 BST1 ESR2 APBB1 SPAST GPD2 PCDH9 ZWILCH RERE ST8SIA2 PAK2 DOCK1 TERF2 HYDIN LAMA1 GLIS1 MSANTD2 UIMC1 SLC6A4 DPYSL2 PHB1 TMLHE ESRRB KATNAL1 KHDRBS2 OXTR EFR3A SEZ6L2 KCNQ2 ZNF548 AVPR1A PTPRT PSD3 GATM RAPGEF4 LZTS2 SHANK2 TERB2 MDGA2 CHD2 PHRF1 NEGR1 DLGAP3 RANBP17 CCDC91 TTN IL1R2 ANXA1 NACC1 MYO5C SYN1 ADSS2 RPS6KA3 SLC27A4 EXOC5 EP300 HLA-A UBE3C SCN2A PDE1C IQSEC2 PTPRC SLC6A8 CACNB2 SCN1A KCND3 GRIK4 KCND2 TRAPPC9 ZNF774 MBD6 DNAH3 TCF4 DVL3 ALG6 TAOK2 PTEN FEZF2 EXOC6B NUAK1 ROBO2 FOXP1 HNRNPH2 HNRNPU UBE2H PCDHA4 RIMS3 CAMK2A TRIO MAOA BTRC GRID2IP HDAC4 NEO1 GTF2I CUX1 SLC7A7 EPPK1 GABBR2 KCNQ3 TSLIG3C DISC1 EP400 NTNG2 MEF2C SCFD2 HOMER1 SLC35B1 CHRNB3 NSD1 HTR1B GRIP1 WNT1 KCNJ10 ETFB CNGB3 RELN DYNC1H1 ARHGAP32 CHRNA7 CCT4 SLC25A39 SIN3A NCKAP5 NFIA FGA DDC CNTN4 NR1D1 CADPS AGBL4 TRRAP KMT2E RBM27 AMT MTOR MBD3 LAMB1 PAFAH1B2 MYO16 DPYSL3 NRXN2 MED13 NBEA SHANK3 CNTNAP2 MYO5A CDH9 BICDL1 CTCF ASTN2 THRA TSHZ3 RBFOX1 FOXP2 TSPAN17 REEP3 GRM7 WNK3 DLX3 CHD1 OR1C1 NFE2L3 MLANA CUX2 ZC3H11A CLTCL1 LRRC1 MUC4 JMJD1C ARHGAP5 CUL3 KDM5B SPEN AZGP1 ST7 USP9Y PCDHA5 ARID2 KCNK7 GRIA1 PLXNB1 WWOX UNC79 PCDHA12 CECR2 HTR3C SETDB1 HMGN1 CTNNA3 ALDH5A1 INTS6 VPS13B BCKDK FBXO33 DPP10 ITGB3 CREBBP AGO1 GRIK3 ZFYVE26 NRCAM PRKN GAS2 IL1RAPL1 UPF3B GPX1 SNAP25 ZBTB16 DPP6 MEIS2 PRICKLE2 PON1 SASH1 SRCAP ATP2B2 CAPRIN1 GRIN2A KCNS3 PCM1 SLC6A3 SLC1A1 NIPBL CUL7 PBX1 SETD1B CYP11B1 ASXL3 TAF1C ASMT EBF3 NLGN4Y POMGNT1 SCP2 WAC PHF21A PAX5 RIT2 ZNF517 IRF2BPL CEP135 GNAS MUC12 NR2F1 SMC3 PCDH15 MTHFR DNAH17 DYRK1A CADM2 KDM6B DIP2A PAPOLG NAA15 MIB1 YWHAE HSD11B1 CMPK2 PCDH19 PRR12 RAB39B CNTNAP4 EXOC6 TSPAN4 DOCK8 SND1 PRODH SAMD11 HLA-B ATP1A1 KAT2B TBR1 CCDC88C RPL10 EIF3G NCKAP1 KCNJ15 CDH8 ABCA13 CELF4 ADRB2 DMXL2 PCDHA2 DAPP1 TSC2 SET MYT1L CCNK AKAP9 PPP2CA CIC SBF1 GPR37 TANC2 PPM1D RNF38 RNF135 JARID2 WDFY4 GPC6 SLC22A15 AGO3 ARHGEF10 NTRK1 NLGN2 PXDN CDH13 STYK1 PER2 CNOT3 KRR1 NAALADL2 PRUNE2 MACROD2 SMARCC2 PTPN11 PRPF39 ANK3 PTGS2 PRICKLE1 VDR CD276 NRXN1 HDLBP POGZ PPP2R1B DNER PCDHA11 LRBA TAF6 GPHN MEGF10 CACNA1H CHRM3 FMR1 PACS1 PAH LIN7B P2RX5 ABCA10 UBR5 CACNA1D STXBP1 GRIK2 GRIK5 PCDHAC1 DPYD CDK8 KDM6A KIF5C SLC9A9 SNTG2 DPP4 ICA1 ERMN NFIB SPARCL1 BRSK2 TM4SF19 HECTD4 MBD1 TNRC6B DMPK PARD3B DRD3 PTPRB ITPR1 PDK2 MARK1 FBXO40 PTK7 DRD2 SYAP1

Column: 41380_2020_669_MOESM16_ESM.xlsx-ST12C-Unnamed_1
Genes (825): PTEN NLGN3 TLK2 RASSF5 STX1A TSPOAP1 RHEB GPC6 MTHFR C15orf62 ABCA7 CDC42BPB MTOR ARID2 BRD4 ATP6V0A2 KCND2 GABRG3 SLC4A10 MEGF10 DLGAP3 NXPH1 WASF1 SLC22A9 GLO1 TCF4 UBE3C PLXNA4 SYAP1 SLC9A6 IL1RAPL2 KMT5B CTNNA2 DPP6 GRIN1 UPF3B FBN1 CNTN6 NCKAP1 FGA IL1R2 AHDC1 SPP2 XPO1 EIF3G GIGYF1 CD38 GUCY1A2 PRR12 KMT2E EN2 NEGR1 PDE1C APBA2 PHRF1 MAGEL2 TRIP12 DMXL2 SHANK1 DNMT3A EHMT1 KCNK7 HMGN1 SYN1 RAD21 PCDHA4 SRGAP3 WWOX UNC80 HDAC4 HDAC8 DAPP1 ITGB3 CHD1 ABAT CNTN4 ADK CEP41 MAOB TUBGCP5 EP400 SHOX FOXG1 CIC ALG6 ZNF548 FBXO11 UBN2 CACNA1I PAK2 NLGN4Y ZNF827 SYN2 CYP11B1 SLC6A8 MYO9B LNPK MRTFB ZC3H4 PTPN11 PRKCB GPX1 LRFN5 KDM5B RNF135 SLC35B1 KIF14 SPARCL1 MSANTD2 NLGN4X TECTA DYRK1A AGTR2 LEO1 DDX3X DIP2A NBEA AR SMAD4 HNRNPH2 PATJ MCM6 CCDC91 SETDB1 GTF2I CACNA2D1 SMARCA4 DLGAP1 NCOR1 KCNC1 PCDHA11 DLG1 RPL10 TBL1X DYNC1H1 SLC6A1 TSC2 TRPC6 PCDHA7 TBL1XR1 C4B SCN1A RIMS1 ABCA13 CCSER1 KRR1 BCKDK EMSY CNGB3 POMT1 NINL HECW2 LMX1B BRSK2 GPD2 OFD1 DOCK1 BTRC ERBIN KIF13B COL28A1 WDFY3 CNOT3 KATNAL2 PER1 HLA-A PTPRB SETD2 MBD3 FBXO33 HTR3C DPP10 PTBP2 TSPAN17 TRRAP PTPRT STYK1 DPYD SLC7A7 OPHN1 LRRC4 ASTN2 SLC6A4 NR4A2 CLASP1 HECTD4 HS3ST5 TBC1D5 BRCA2 TSPAN7 PLXNB1 AVPR1B BIRC6 CX3CR1 P2RX5 ADRB2 TAF6 NRXN2 RPS6KA2 PCDHA8 SLC12A5 PCDH11X DEAF1 ANKS1B KIRREL3 NDUFA5 TSLIG3C PCDHA5 RBFOX1 RIMS3 CPT2 GPR85 RIT2 CD276 CCIN ARHGAP5 ADSS2 GNB1L SBF1 GATM AMT EBF3 NF1 TNRC6B PRKCA PPP2R5D GGNBP2 TDO2 DRD1 MDGA2 DPYSL2 VASH1 ATP1A3 KDM5C AGO1 SCN2A LRFN2 CELF4 TPO ANK2 FAT1 DLGAP2 PER2 MTF1 RAB2A SCN9A GRIK5 EXOC6 SMG6 DYDC2 CNTNAP3 ERG MNT PAX5 SETD1B NRXN1 NFIA NUAK1 MIB1 CEP135 PYHIN1 MED13 ASAP2 KLF16 PRICKLE2 HDLBP HLA-DPB1 SLC38A10 YEATS2 ADCY3 ADA AGMO KCNJ10 KATNAL1 ADORA3 PCDHA9 MBD1 MEGF11 DNAH17 ARHGAP11B AMPD1 CLN8 KDM4B DPP3 FEZF2 RAI1 ASMT LRP1 ACHE GAS2 FHIT RERE ZNF517 CCT4 VPS13B STK39 ASB14 SOD1 SYNE1 AGAP2 PLN NAV2 KAT6A CNTN5 PTK7 MYO1E ARHGEF10 POGZ RAB39B RFX3 ZWILCH PCDHA3 ATRX CDH10 SYT17 ZBTB16 CHD3 PDCD1 STXBP1 RAB11FIP5 TOP3B TRAF7 H2BC11 METTL26 STXBP5 YTHDC2 SYNGAP1 EIF4E KCNS3 CAPRIN1 EP300 ASPM ZNF774 IQSEC2 MYH4 KDM4C NUDCD2 AFF2 PPP2CA UBE2H EFR3A SCN8A PCDHA2 ZNF559 GABBR2 PPM1D APBB1 MYO5C RPS6KA3 EPC2 USH2A CACNA1C FCRL6 SHANK3 ITPR1 FABP5 ASH1L SLC25A39 NTRK3 MED12L CASZ1 ATP1A1 MECP2 GSTM1 NACC1 GABRA4 ZNF385B EPHB2 YWHAE NAA15 NIPA2 ATP10A SMARCC2 SLITRK5 ERMN KMT2A ST7 DST DIP2C GLRA2 OXTR TMLHE INTS6 TRPM1 KCNMA1 OR52M1 CSNK1E PRUNE2 PAH USP9Y GRIA1 PCDHA12 RALGAPB CACNA2D3 ASXL3 NR2F1 TSHZ3 TMEM39B ETFB SPAST MYO16 KIAA1586 DUSP15 KCNQ3 ALDH5A1 TCF20 DIXDC1 CTCF ZNF626 PIK3CG SETD5 MAPK3 GRM5 CUX1 SHANK2 NSMCE3 CNR1 HTR3A MEF2C DSCAM ELAVL2 CCNG1 CD99L2 PBX1 ZC3H11A PCDH10 DPYSL3 PSD3 TSPAN4 SCP2 HRAS PRPF39 GRIK2 NIPBL POT1 DLX3 MBD5 GPC4 AVPR1A DLX6 JARID2 CCNK SYNCRIP KDM6A FAN1 KAT2B LAMA1 PHB1 TSC1 PDK2 IQGAP3 MBD6 CC2D1A CACNB2 CELF6 TM4SF19 SLC9A9 USP45 TAF1C ACE DLX2 LZTR1 MYT1L ANK3 USP7 PCDH15 TAOK2 AGO3 OTUD7A CLTCL1 DIPK2A CEP290 ANXA1 SAE1 GIGYF2 LIN7B CADM1 SNX5 GRIP1 NLGN2 GNAS UNC13A RHOXF1 TBR1 ZBTB20 PREX1 SLC29A4 CNTN3 HLA-DRB1 SDC2 PLXNA3 DDX53 NLGN1 BICDL1 MUC4 CUL3 FBXO40 CSMD1 DLG4 NCKAP5 ZNF18 NTRK2 MCPH1 TRIO CIB2 TCF7L2 POLA2 SLC7A5 NEXMIF ARX CMPK2 ZMYND11 KCNJ15 ATP2B2 NIPA1 HNRNPU UNC79 THBS1 PCDH9 DENR AGBL4 PARD3B WNK3 MACROD2 MED13L AUTS2 SGSM3 P4HA2 PAPOLG SNAP25 CTTNBP2 UBE3A ESRRB CHRNA7 EXOC3 SLC1A1 LEP CACNA1F BRAF IRF2BPL NR3C2 SSRP1 CNTNAP4 DISC1 OTX1 PRKN GALNT8 PNPLA7 CAPN12 GRID2 UBR5 SCN4A NFIB CREBBP PCDHAC1 TERB2 HYDIN AGO4 NR1D1 UIMC1 RANBP17 ANKRD11 SIN3A EPPK1 SF3B1 PCM1 CTNNA3 KIF5C DLG2 CASK SETDB2 CHMP1A GLIS1 CUL7 CMIP OXT GRIK3 RAPGEF4 BST1 ARHGAP32 NFE2L3 RAD21L1 PLAUR ARID1B CGNL1 EXOC6B CHRNB3 CA6 CPEB4 SET PXDN FMR1 CDH13 AZGP1 SEZ6L2 ADORA2A PLCD4 QRICH1 CIBAR2 DOLK CTNNB1 CCDC88C BCAS1 DRD3 SLC7A3 DOCK8 PHF2 PRKAR1B GRIN2A PON1 GRID1 WNT1 BTAF1 NTNG1 SRCAP HLA-G HOMER1 CACNA1B PPP2R1B SLC25A12 DPP4 GALNT13 CACNA1H TRAPPC9 RELN GDA GRIK4 DRD2 PCDHA6 CNTNAP5 KANK1 POU3F3 SLC6A3 GOLM2 ELOVL2 CACNA1G VIL1 GABRB3 NAALADL2 RGS7 SYNJ1 ILF2 SCFD2 THRA NEO1 EXOC5 DDC SPEN ADCY5 ZNF462 GRID2IP NRXN3 CTNND2 BCL11A RAB43 KCNB1 CYLC2 AGAP1 ROBO2 CHD8 GRIA2 MFRP MBOAT7 CDH22 SNTG2 DAGLA MSR1 CDKL5 HSD11B1 RNF38 GRM7 VSIG4 REEP3 SMC3 PITX1 PHF21A PTCHD1 GRIN2B PSMD12 CACNA1D CAMK2A PCDHAC2 FOXP1 NRCAM CECR2 PAFAH1B2 SRSF11 CDH9 CIMAP1D DMPK CNTNAP2 HLA-B TERF2 SLC27A4 DYDC1 KDM6B MCM4 DNER DLL1 SLC24A2 NSD1 KCNQ2 PRODH LRRC1 SLCO1B3 ZFYVE26 POMGNT1 AKAP9 ST8SIA2 MAOA TET2 MYH10 PCDH19 CDH11 BAZ2B USP15 KRT26 BBS4 DVL3 SOX5 SAMD11 PEX7 ODAD4 CHD2 MUC12 CADPS CYFIP1 DOCK4 ZNF292 WAC MBD4 TBC1D23 PHF3 PRKDC MEIS2 NTNG2 ABCA10 NTRK1 LILRB2 ESR2 NUP133 PPP1R1B APH1A JMJD1C SATB2 FAM47A ACTN4 ADSL CAMK4 GPHN RALA CHD7 GPR37 DHCR7 SND1 ADNP FOXP2 PLCB1 PPFIA1 CACNA1E EXT1 MET NRP2 TANC2 TRIM33 IMMP2L RBM27 KCTD13 LRP2 DNAH10 CDK8 LRBA ARNT2 TTN PCDHA1 CADPS2 CHRM3 ELAVL3 TBC1D31 NPAS2 FRK LAMB1 KCND3 PTPRC PTGS2 MARK1 VDR DNAH3 IL1RAPL1 PACS1 OR2T10 CNKSR2 ZNF713 ICA1 OR2M4 HIVEP3 ARHGEF9 INPP1 SETBP1 SASH1 KMT2C SLC25A27 PHIP SLC22A15 MLANA SMURF1 CUX2 SERPINE1 KHDRBS2 CADM2 ZNF804A SEMA5A WDFY4 CARD11 CDH8 OR1C1 LZTS2 MYO5A ELP4 HTR1B PCDHA13 PCDHA10 GALNT14 MEMO1 PRICKLE1
